Paper: PMC7058701
Source: Rummagene, which extracts columns of genes from supplementary tables. Genes are given as human symbols even where the study used another organism, and not in the table's order.

Column: Table_3.xlsx-Duroc-Unnamed_5
Caption: as calculated for each breed and the LFE and HFE groups are given in **Supplementary Table 3**  Click here for additional data file
Genes (451): PPM1G RADIL TAX1BP1 THUMPD2 LIPN DLC1 PERM1 EML6 SLC4A1AP ARMC2 UTRN KBTBD11 ITPR1 VEGFC FBXO5 CCDC85A DRD2 RELL1 GTF2H3 PTPRO CARS2 PROC SLC16A1 RAPGEF6 PIK3R3 MRPL47 RNPC3 SCRG1 TPRG1 NCAM1 ORC3 ZBTB7B TBC1D13 UST SDK1 TACC2 AGTPBP1 SBNO1 PI4KB ZNRF1 SRBD1 CPXM2 AHCYL2 CFAP61 SATB1 PERP ABTB3 CORO1C NSFL1C ATRNL1 JAZF1 CLCN3 PITPNM2 KLHL29 CCNY WDTC1 ZC2HC1B LRCH1 TNFSF10 ABR NOTCH4 GPR149 TMEM63A C12orf75 TGFB2 LMO3 GPATCH2 SNX17 MARK1 SKAP1 DDX55 SOCS7 SYN2 ACER3 MAML2 SPMIP5 PEX5L ADAM33 ESR1 GALNT7 AIG1 PPFIBP2 MRS2 MTSS1 MYH13 SLC39A12 ASPM SLC51A PRCP BRINP3 ATXN10 ASTN2 ATP6V0A4 NLRP13 MAGI3 CACNG4 MAP2K4 FAM168A CHRNB2 NRG4 CPB2 SH2D3C TTC12 RBM7 CLVS1 HJV FCRL3 DNAI3 CELF2 PEBP4 ICE2 DDX1 SYT1 CPED1 COL2A1 CCDC170 DAP3 ASB2 ZCWPW2 MKI67 CEP128 PGGT1B SETBP1 DLGAP2 ABTB2 KCNH8 EIF2B4 RPH3A RETREG1 C8orf34 CAMK1D CFAP77 PWP2 POLR3B HIVEP1 TMTC4 EFNA3 ARL14EPL SLC2A13 PTPRN2 CDH11 SLC35B3 FAM171A1 EEIG2 PTGFRN GRK5 PLEKHN1 NIBAN1 VPS53 CUBN NCF2 APBB2 ARMC1 ZBED8L EEIG1 ATP6V1B1 ZNF512 VWA8 MMD2 AKIRIN2 UGT3A2 GREB1 PTPRJ SYNJ2BP RERG LRP11 TRAF3IP3 DDX42 ST3GAL3 ATE1 ERICH3 B3GNT6 NARS2 SYDE2 MAP7 BABAM2 ZNF622 ZMYND8 HPF1 ZC3H13 EYA2 PIGY KATNIP FGGY BTF3L4 SALL2 AUH SNTB1 ATXN7L1 FBXO28 SERPINA4 RPH3AL PPP3CC PHACTR2 ESD USP10 MYO16 NFASC EPB41L5 KIAA0930 USH2A SLC13A3 SHPK SLC35H1 ACSL6 SLC34A2 SLC5A6 ADCY8 SLC24A4 ACACB PRKCE MFN2 OLFM3 CDKAL1 SASH1 NRXN3 RIC8B ARHGAP12 PRSS16 TIMM22 SLC22A15 CADPS2 MAP3K5 FAM181A PPFIA2 KSR2 PRPF18 PRKCA NAV3 MRPL33 NTM CCN1 FARP1 RGL1 CNTNAP2 SULF2 RAB2A EXT1 IGF2R ATP5PB TP53BP2 ZZEF1 PRPF38A EXOC2 ITPK1 KMT2D TBC1D19 TSPAN5 KMT2E HMCN2 DOCK4 AKT3 IPCEF1 BMP6 ULBP1 VMA22 TTC14 MYO1D ITGB5 DPP10 PGM1 PRR16 ZNF527 ADD2 ELMO2 SLC3A1 WDR77 GON4L FTSJ3 TBX15 F13A1 IGSF9B PIBF1 ZNF536 ATP9A IRF6 NOS1 KIF5B DZIP3 VRK2 C1orf74 EPX PPP1R14C JAM3 UMPS GLB1L2 ABLIM1 NTNG1 IFNGR1 AGAP1 ANKRD6 FCN1 SVIL ANO4 HERC5 RIMKLA NBAS KLHL17 GEMIN4 UBE2G1 USP42 ABL1 CLPB ESRRG MALRD1 TTC28 RIPOR2 COL11A1 KIF16B WDR35 RILPL1 ZNF438 GFRA4 FANCL KCNMB3 KCNK18 NDUFB9 ADAMTS13 SEMA6A PLCB1 SLX4IP SGIP1 GDAP2 PLCL2 ITGB1 RNASEL RILPL2 ABCC4 LCLAT1 MKS1 NMBR WLS TAF1B PNLIPRP2 PACRGL GABRB1 TRPV1 RBKS ABCB9 EPS8 GABRA4 MVB12B TEAD4 REXO4 RIN3 COL4A3 ATP2B4 PTPN3 TRIM36 ZNHIT6 IGF2BP2 RPAP2 GRXCR2 TMEM242 GALNTL6 CNTNAP5 CFAP298 EVA1C THPO SOCS5 ZNF518B DNAH5 LRRFIP1 STON2 LIPK PAH NIFK HSPA12A KITLG MAP3K4 UBXN2B LAMA4 ZNF513 GMDS FAM107B SLC1A2 TP63 MYOM2 DCDC2 PRPF8 PTH2R MAST2 DIP2C LBH COL4A4 VPS45 HERC3 MYO1A PTPRZ1 CPSF4L IQGAP3 MSI1 IRX3 FBLN5 TENM4 RBM19 PPM1L RAP1GAP2 CHRD FRAS1 ADAMTS19 TP53RK NLRP12 DPH5 SYT11 PDE1C KCNIP4 FDX1 GPC5 CAPN5 TMEM132B IQUB CCDC121 NRP1 PLXDC2 ADGRG6 CNTNAP4 NOB1 NEU3 C11orf71 ATP2B2 SLC7A2 USP13 OPCML COX16 LPP KAT2B COLGALT2 EIF2B1 WDFY2 KIRREL1 DYSF THRB SEC14L1 CTSS STUM KCNK12 NXN ARL5B JARID2 STAB2 RPUSD3 MPHOSPH9 WSCD2 AK7 PMVK HTR2A GPLD1 SKA2 MRM3 NALCN

Column: Table_3.xlsx-DLFE-Gene_name
Caption: as calculated for each breed and the LFE and HFE groups are given in **Supplementary Table 3**  Click here for additional data file
Genes (31): ENKUR FBXW7 TTC7B APBB1IP FAM53B PPM1L PLRG1 ANO4 TRIM2 ARHGAP21 ATP2B2 FRAS1 TPK1 SEPTIN11 SUPT3H SDK2 COP1 CDH13 MAN1C1 GPR149 STAB2 RPS6KA5 FHOD3 MBD5 CCDC158 C1QTNF7 EEF1AKMT2 HSD17B2 DMTN NRP1 PAH

Column: Table_3.xlsx-DHFE-Gene_name
Caption: as calculated for each breed and the LFE and HFE groups are given in **Supplementary Table 3**  Click here for additional data file
Genes (91): PTPRZ1 TMEM63A VRK2 PAX3 SDK1 CHST4 SLC2A13 DLG2 MIPEP OSBPL10 SCN8A SPOCK1 TMEM25 RABGAP1L WLS ITGA1 SSH2 VRK1 DRAM2 PRIMA1 COPS3 FANK1 IL12RB2 PDPR AGTPBP1 KLHL29 SCP2 ZNF596 PPP1CB CPXM2 ATL3 FAM219A PALM2AKAP2 DEGS1 ATRNL1 SKAP1 BDP1 GLB1L KMO CA12 SMYD3 MRS2 RGS7 FHOD3 SLC1A7 PARD6G KCNIP4 OPRM1 SORCS2 CEPT1 TTC36 ZFYVE9 GCKR KIF26B SLC22A5 ZYG11B FAM168A ERICH3 SPAG9 WDR59 DENND1B NEUROG1 SETBP1 CLASP1 ORC1 NHEJ1 CCSER1 DCDC2 NAT10 LMBR1 FLCN CACNA1G PHACTR1 LDB2 CC2D1B USP12 RIPOR2 FAM53B PLD5 STT3B EEF1AKMT2 CUX1 RBFOX2 ANKZF1 ADAM12 INKA2 CRB1 RBKS GPLD1 TYW1 EPHX1

Column: Table_3.xlsx-Landrace-Gene_name
Caption: as calculated for each breed and the LFE and HFE groups are given in **Supplementary Table 3**  Click here for additional data file
Genes (489): NEK11 COMMD6 CDKAL1 DCPH1 PRDM16 CDHR4 ARHGAP44 GSTA4 ADAMTS18 GFOD1 NAA11 SDK1 KCNN3 RAPGEF4 DDC R3HDM1 ETAA1 PRKCA TMEM25 RGS9BP PDE9A IGSF21 GLP2R ABTB2 REXO4 ITIH3 PDE2A SEC16B TNFRSF9 SLC10A6 CACNA2D3 SLC12A2 SLC66A3 NPHP4 INPP5K TRIM66 FNDC4 PNPLA1 ITPRID1 SLC4A7 ZMAT4 RBMS3 ZFYVE9 NDUFA9 PLEKHG3 NXN CAMK2A CSPP1 MYO7A WRAP73 CHRDL2 STK24 CLASP1 PDE6A ELMO1 SLC26A2 APAF1 ST3GAL3 WDR19 NDRG1 DAP3 UNC45B WASHC5 FBN2 ARHGEF2 KLHL17 BCL2L15 SMG5 SARS2 SLC39A8 KLF17 SORCS2 NLRP7 OLIG1 SNX15 ST6GALNAC2 LSMEM1 FHIP2A CLIC5 GLRA3 ASTN2 LFNG TTYH3 PSMG3 CFAP77 GFRA1 RAD51B CPNE5 CHD4 THSD7B NAB1 ACAP3 ARSB NRP1 AK5 RTN4 RPH3A TGFBR1 DMGDH MIPEP DNAH8 SFXN1 BPHL ATP4A ZNHIT6 FERMT2 KIRREL3 ATP2B2 WSCD2 RPTOR ST3GAL4 GNA12 WDR47 NRXN3 CD2AP PANK4 SLC35B4 TAOK1 GNB5 GRB10 SASH1 KLHL3 SPTB BBX NOP2 SLC8B1 CPNE4 CACNA1E NTNG1 ABR TMEM132D PRKCG DCAKD RIPK1 CFAP73 DOCK10 RIPOR2 NEBL MBOAT1 GPD1L MEIS1 RNASEL ATF6 ANTXR1 PDGFRL TDRD10 FAAH RBM24 PARD3B TRAIP RIMBP2 TNFRSF21 HOMER1 GAS2 MFSD11 SLC1A7 STPG2 FREM1 DGAT2 TMEM163 KCNAB2 TTC36 GLO1 C4orf17 TNN CDKN2AIP THAP12 MINK1 ADH1C NAV2 CAT PHACTR2 RFTN1 MRC2 GARRE1 DEGS2 FDFT1 GVQW3 CLEC9A GRAMD1C A1BG DOCK4 ATP1A2 WDFY2 KLRF1 ANTXR2 KRT14 RPS16 KIAA1217 TSPAN5 ADCY8 CHCHD3 ACER3 INTS11 ITIH1 NEGR1 UVRAG GLI3 MALRD1 UBA7 ZNRF1 DLC1 UBP1 TENT5C TP53BP2 NCR1 GTF3C5 ANKH KBTBD2 HNMT TBC1D22B PLXNC1 HES5 NFIA LSAMP TAF13 EDN1 BMP6 RAD50 ATP13A5 NHERF1 ICAM2 SENP1 ABTB3 SLC30A10 CACNB2 UBE2J2 TRIOBP EIF3L ZNF608 PKHD1 FRMD3 VAMP1 USP18 HERC3 ZNF569 GON4L ZNF277 ETV6 U2AF1L4 DAB1 GBE1 HES7 CYTH1 TMEM65 ARHGEF28 NCKAP5 ANKRD27 PRIMA1 PUSL1 FYB2 ISL2 TGFBR2 SYVN1 ADAMTS19 PKM AUH BSN PLEKHG2 CAMK1D BICC1 PLXNA2 PHACTR1 SHANK2 ZNF583 GAPDH RGS16 NR5A2 TRIM2 CNRIP1 RADIL ABCB9 GFRA3 KIAA0040 SLC6A3 NOS1 SH3GLB1 PIPOX CREB5 GABBR2 RPS6KC1 SLC15A1 NLRP13 SSR2 CACNG4 MTR PAQR3 LDLRAD3 KSR1 GAS7 ENPP5 TERF2IP CACNG5 PRCP PLRG1 SLC35F5 OSBPL9 ENPP6 PPFIA2 MYO1D PPP1R3G SDK2 NAP1L5 ADD3 NLRP12 FAT1 MAP3K20 ICMT TP73 HRH1 MEGF6 SSBP2 TMEM150C ARRB1 PGF ZNF383 PRPF8 CCT7 MEP1A MICU3 MGAT4A ODF2L OSBPL10 CSMD1 BHMT2 ACOT7 MRPL49 CEP112 AHNAK ADAMTS13 TMEM216 KIR2DL1 USP12 IFFO1 ZNF134 CEP83 CD8B HOXB13 ERICH3 FAM13C TBC1D31 CLEC12B FBXO17 SMYD3 PIWIL2 TMEM231 SCNN1D LIG3 CDH18 MRPS12 RFFL RUNX2 ARHGAP15 CHN2 LIPC STT3B HS3ST3A1 TBC1D5 NID1 SYT5 THRB TP53RK CGNL1 FGGY ZNF710 LPGAT1 DDX54 DERL1 ABCA13 KMT2B TRIO TIMM50 TUBGCP5 RAB3B TMTC2 WIPF1 LHFPL3 HHLA1 TUBB2B ZFP30 PTPRH GABRB2 FRMD4A PRMT3 MVB12B DPY19L1 PPFIA1 BCAS1 CMTM8 CNTNAP5 CHD2 SRCIN1 ACTR3 PAX5 ZRANB3 PBX3 ARL2 HSF2BP GPR83 EXOC4 CADPS2 DNAH5 CLYBL IL17A IL16 UNC5B FAU CRYBA2 CDC6 PLCH2 TPCN1 INKA1 RABGAP1L CALN1 SOX10 MDFIC RCAN2 PLEKHA7 PRRC1 TSPEAR TTYH2 FLI1 CACNG7 NOC2L INTS7 HLCS EIF3H VCP LDB2 APBB2 SNX24 GRB2 TDRD1 RNF157 AP2B1 SH2D7 GFRA2 EPHB4 TMEM95 STEAP3 RDH11 USH2A KLHL29 TTC34 CALHM3 CCDC93 ATRNL1 CLIC1 SIPA1L1 MRPL20 PALLD B3GNT6 CCDC60 ALPK1 ZNF385D GCKR SHISA6 CERT1 MAD1L1 EMSY CFAP65 CDYL RPL34 COL6A3 OLFM1 PRKG2 FANCD2 KCNQ3 ALOX15 GRHL1 ATP6V1A ZBTB7C NAT9 FAM135B POLR3H HTATIP2 DNAI2 RGS8 CLCA2 PER1 RAB11FIP4 TOGARAM2 TAPBPL EML1 MGAT5 TIAM1 NFATC2 ACAP1 ROR2

Column: Table_3.xlsx-LLFE-Gene_name
Caption: as calculated for each breed and the LFE and HFE groups are given in **Supplementary Table 3**  Click here for additional data file
Genes (58): CHD7 HRH1 RAD51B CDC14A SLCO2A1 SNX15 ZCCHC14 TIFA AGTPBP1 MATN2 LAMB1 ACACB RPTOR CCDC60 NAV2 LRCH1 CACNB2 USP12 UTP18 DGKI ASAP2 BHLHE22 PLOD1 ATP2B2 RGS16 ADGRG6 SULT4A1 RELL1 RYK ELMOD1 GRM7 CHCHD3 ARPP21 CCDC149 PRR5L HELB ARFGEF3 LLPH NOS1 RAB32 MED27 BMP2 LDLRAD3 SETD7 NCKAP5 WDR35 PON3 ARL2 CNOT4 LRP8 HMCN1 TUT7 SIPA1L2 STT3B GLIS1 CYP7B1 FAM171A1 NFAM1

Column: Table_3.xlsx-LHFE-Gene_name
Caption: as calculated for each breed and the LFE and HFE groups are given in **Supplementary Table 3**  Click here for additional data file
Genes (79): KDM6B ACSF3 HADH PTPN3 UNC13B SCN4A SPOCK1 CDYL ITGA2 EXOG MOB3B PALM2AKAP2 ATAD2 VCP ABTB3 FBXW7 PCCA CADM1 MALRD1 SLC6A17 FAM163B CPNE4 CCDC85A MINDY3 KIF26B FYB2 SRRM3 SRSF4 ADAMTS12 LYRM4 CLDN7 SLC22A23 SLC35F2 PCSK7 SLC22A13 CXADR ASB3 RBFOX3 ZNF438 TMEM102 RALGDS SPEM3 ACAT1 SIK2 NSF PRICKLE2 ELMOD1 LPCAT3 EPB41 SLC39A8 DNER BTG3 PDSS1 GART SLAMF8 EPC1 SUFU C21orf91 PCNX2 FXR2 SERPINB1 TBXAS1 NFATC2 GRAMD1B TRIM2 AGAP1 FGF11 GPR158 CLNK EML6 KSR1 CSMD3 ADAM17 MYO1D PLRG1 CADPS CDH3 CEP295 GTF3C5
